Source: Rummagene, which extracts columns of genes from supplementary tables. Genes are given as human symbols even where the study used another organism, and not in the table's order.

Genes (5): IFNG, IL6, IL10, IL2, TNF
Column: ppat.1010577.s001.xlsx-Figure_S17-Unnamed_1
Caption: Excel spreadsheet containing, in separate sheets, the underlying numerical data for Figure panels 1A, 1C, 1D, 3B, 4B, 5B, 5D, 6, 7B, 8A, 9, S2, S4, S13A, S13B, S17.(XLSX)  Click here for additional data file

Paper: PMC9216613
